Gene lists read by software from the paper's tables and supplementary files (Rummagene). Names were converted to human gene symbols, whatever the organism studied; row order is not kept.

Genes (18): NIFK, RPL34, LRRC47, MYH9, DDX18, CDC5L, BTF3, HNRNPA1, KPNA4, PRRC2C, UBE2S, EIF5B, USP10, TXN, TMA7, FEN1, RPL5, RCC2
Column: 41392_2020_447_MOESM1_ESM.doc-3-Gene_names
Caption: Other cell organelles were not significantly affected by ECH treatment (Fig. 1c, Supplementary Fig. **1a–e**)  Supporting information

Paper: PMC7893052
